Paper: PMC2637179
Gene lists read by software from the paper's tables and supplementary files (Rummagene). Names were converted to human gene symbols, whatever the organism studied; row order is not kept.

Column: v1.xml-Table_2-Gene_s_mutated
Genes (7): KRAS PTPN11 NF1 HRAS BRAF CUL7 PTEN
